Paper: PMC5444704
Gene lists read by software from the paper's tables and supplementary files (Rummagene). Names were converted to human gene symbols, whatever the organism studied; row order is not kept.

Column: oncotarget-08-29795.nxml--Cancer_type
Caption: As the flow diagram showed Figure **1**  Characteristics of the studies included in the meta-analysisHCCCRCGACBCPCOSCECBLCBTCCOCNPCGCLCNHLCMM
Genes (11): BGLAP BTN1A1 CXCL13 GC GLS HYCC1 LSS NPC1 PC QPCT RTEL1
